Source: Rummagene, which extracts columns of genes from supplementary tables. Genes are given as human symbols even where the study used another organism, and not in the table's order.

Genes (8): SCGB2B2, GSTM2, SERPINF2, GSN, DDX3Y, SMC5, CNMD, APOC3
Column: mmc1.pdf-0-SERPINA1D

Paper: PMC12548100
